Gene lists read by software from the paper's tables and supplementary files (Rummagene). Names were converted to human gene symbols, whatever the organism studied; row order is not kept.

Genes (22): CAPN2, DAZAP2, EVL, FBLN1, GABARAP, GPSM1, HMBOX1, HP1BP3, KLHL9, LAMB2, LEPROTL1, MACROH2A1, NAA38, NBPF15, NBPF3, NDRG2, RBM5, SPARC, SPEG, TPT1, VIM, ZNF395
Column: main.nxml--Gene_name
Caption: genes were identified as high-confidence candidate target genes of the hsa-miR-302 cluster (Fig. 1B, **Table 1**)H2AFYFBLN1LSMD1ZNF395TPT1KLHL9HP1BP3HMBOX1DAZAP2SPARCCAPN2VIMGABARAPRBM5GPSM1NDRG2EVLNBPF15LEPROTL1LAMB2NBPF3SPEG

Paper: PMC7251312
